Paper: PMC12056308
Gene lists read by software from the paper's tables and supplementary files (Rummagene). Names were converted to human gene symbols, whatever the organism studied; row order is not kept.

Column: supplementary_table_ddaf030.docx-1-Gene_name
Genes (6): AXIN2, CCND1, CSNK1A1, CTNNB1, GAPDH, MYC
